Paper: PMC12440786
Gene lists read by software from the paper's tables and supplementary files (Rummagene). Names were converted to human gene symbols, whatever the organism studied; row order is not kept.

Column: fonc-15-1576048.nxml-Table_1-MSI_status
Genes (7): NTRK1, PALB2, PTEN, RB1, RICTOR, TMPRSS2, TP53
